Gene lists read by software from the paper's tables and supplementary files (Rummagene). Names were converted to human gene symbols, whatever the organism studied; row order is not kept.

Genes (14): GAS2L3, MAP4K3, PCGF2, ATP5PB, CENPM, ANAPC1, NOTO, MAP7, EEF1A1, ELOF1, KMT5A, HACD3, SCNN1D, ARHGEF2
Column: 41419_2020_3130_MOESM9_ESM.xlsx-Sheet1-Unnamed_6
Caption: be one of the differentially expressed genes with twofold changes (Figure S4A and Table **S2**)  Supplementary Table 2

Paper: PMC7599338
